Source: Rummagene, which extracts columns of genes from supplementary tables. Genes are given as human symbols even where the study used another organism, and not in the table's order.

Genes (8): C5 C4A C12orf57 C7 C9 C3 C2 C6
Column: molecules-27-00494.nxml--WAMACS
Caption: A summary of the important WAMACS coordinates is shown in **Table 2**  Assignment of water absorbance bands for second overtone of water using the anharmonic oscillator model [20]C1C2C3C4C5C6C7C8C9C10C11C12

Paper: PMC8780032
